Gene lists read by software from the paper's tables and supplementary files (Rummagene). Names were converted to human gene symbols, whatever the organism studied; row order is not kept.

Genes (13): ANKLE1, CDCP1, EIF3C, FZD5, FZD7, HINT2, HK2, ITGA6, MYC, PDK4, PRPF6, USP14, YAP1
Column: main.nxml--Target_RNAs
Caption: cells, metabolism, and immunity, and inhibits sensitivity to chemotherapy by affecting target gene expression (**Table 1**)  Target genes of YTHDF1 and their roles in tumorsANKLE1SnailFZD5FZD7USP14YAPCyclinD1, CDK2, CDK4lncRNA THORITGA6CDCP1EIF3Cc-MycYY1, MDM2eIF3HINT2TCF7L2/TCF4,PDK4TRFCHK2PRPF6

Paper: PMC8609105
